Paper: PMC9776931
Source: Rummagene, which extracts columns of genes from supplementary tables. Genes are given as human symbols even where the study used another organism, and not in the table's order.

Column: cells-11-03950.nxml--Upstream_Regulator
Caption: Several upstream regulators were also identified by IPA in this dataset (**Table 7**)  Upstream Regulator list by IPA for w/o TNFα datasetMAP2K5CREB1MAPK7SCAPSREBF1INSIG1
Genes (6): SREBF1, MAP2K5, SCAP, INSIG1, MAPK7, CREB1

Column: cells-11-03950.nxml--Regulators
Caption: Several upstream regulators were also identified by IPA in this dataset (**Table 7**)  Upstream Regulator list by IPA for w/o TNFα datasetMAP2K5CREB1MAPK7SCAPSREBF1INSIG1
Genes (8): PTGS2, TNFSF14, COL18A1, FGF2, IL1RN, TLR4, MYD88, IL1B
